Gene lists read by software from the paper's tables and supplementary files (Rummagene). Names were converted to human gene symbols, whatever the organism studied; row order is not kept.

Genes (21): ACTB, ASAP1, CD151, CTHRC1, CXCL10, CXCL14, CXCL2, CXCL8, ENG, FHL3, HGF, IL6, LAMB1, MARCKSL1, MMP14, MMP2, OLFML2B, RNF11, SERPINE1, SPP1, TCEAL1
Column: 12964_2025_2369_MOESM1_ESM.docx-0-Genes

Genes (10): CDKN2A, CRYAB, FN1, IFI16, IGFBP6, MAP1LC3B, OPTN, RBL2, SMPD1, TGFB1I1
Column: 12964_2025_2369_MOESM1_ESM.docx-4-ALDH1A3

Genes (10): CDKN2B, CXCL14, GSN, IFNG, IGFBP7, MAP2K3, PEA15, RGL2, SMURF2, THBS1
Column: 12964_2025_2369_MOESM1_ESM.docx-4-AOPEP

Genes (10): CDKN2D, CYP1B1, GUK1, IGFBP1, IGSF3, MDM2, RAB13, RHOB, SOD1, TNFAIP2
Column: 12964_2025_2369_MOESM1_ESM.docx-4-CCN2

Genes (10): CITED2, EIF2S2, HBS1L, IGFBP2, ING1, MMP1, RAB31, RRAS, SPARC, TNFAIP3
Column: 12964_2025_2369_MOESM1_ESM.docx-4-CCND1

Genes (10): CLTB, ESM1, HPS5, IGFBP3, IRF5, NDN, RAB5B, S100A11, STAT1, TP53
Column: 12964_2025_2369_MOESM1_ESM.docx-4-CD44

Genes (10): COL1A2, F3, HSPA2, IGFBP4, IRF7, NME2, RABGGTA, SERPINB2, TES, TSPYL5
Column: 12964_2025_2369_MOESM1_ESM.docx-4-CDKN1A

Genes (185): ACTA2, ACTR1A, ADGRA2, ADISSP, AHCYL1, AKAP9, ANKRD10, AOC3, ARF1, ARHGAP15, ARID5B, ARMCX3, ATP5F1D, B3GAT3, BCAP29, BGN, BSG, C1orf122, CALM1, CAP1, CAVIN1, CBX1, CCDC85B, CCNL1, CD164, CD99, CDK4, CFAP97, CHID1, CIRBP, CMPK1, COL12A1, COL4A2, COMMD6, COQ10B, CPQ, CRK, CSRNP1, CTHRC1, CYGB, DAD1, DCTN3, DEK, DMD, DSTN, DYNLRB1, EDNRA, EHD2, EIF2S3, EIF4G2, EMC4, ENPEP, ERCC1, EVA1B, FAM120A, FBLIM1, FHL1, FKBP5, FMO3, FOXP1, FXYD1, GAS6, GET3, GINM1, GLUD1, GNG12, GPBP1L1, GTF2A2, H1-0, HDLBP, HIGD1B, HIKESHI, HNRNPA3, HNRNPK, HSBP1, IAH1, IFI6, IGBP1, ILK, ISCA1, ITGAV, JAK1, KLF10, LAMA4, LASP1, LIMA1, LMNA, LRRC32, LUC7L2, MAF1, MAP2K1, MARCKSL1, MCRIP1, MECP2, MFAP4, MIER1, MMP14, MPRIP, MSRB3, MTUS1, MYH11, MYLIP, NBL1, NDUFA5, NEURL1B, NFU1, NNMT, NRP1, NUCB1, OAZ2, OST4, PAIP1, PCF11, PDAP1, PDK4, PELO, PHACTR2, PIN1, PLEKHO1, PLTP, PNRC2, PPIL4, PPP2CB, PRKAR1A, PRPF38B, PSMC3, PTK2, RAB13, RAB6A, RASAL2, RBFOX2, RBMS1, RCN1, REEP5, RHOB, RNF146, RPAIN, RPL3, RRAGA, RSRP1, S1PR3, SCOC, SEC31A, SEPTIN11, SERINC3, SERTAD3, SGCE, SKAP2, SLC29A1, SMARCA1, SMOC2, SNRPN, SP100, SPON2, SRI, SRSF5, STOM, SUMO2, SYNPO2, TAGLN, TCEA2, TCF4, THBS1, TIMP2, TM2D1, TMEM165, TMEM38B, TMEM87A, TNIP2, TOPORS, TRA2A, TSEN34, TUBA1A, UBA2, UBE2N, UQCRC2, VAMP2, VDAC2, WASF2, WDR83OS, YAF2, YWHAE, ZBTB38, ZFP36L1, ZNF638
Column: 12964_2025_2369_MOESM1_ESM.docx-5-A2M

Genes (185): ACTB, ACTR3, ADGRF5, AHNAK, ALKBH5, ANKRD11, AP2B1, ARF4, ARHGAP29, ARL1, ARPC1A, ASPN, ATP5MK, ATP6AP2, B3GNT2, BCL2L1, BEX3, BMP1, BST2, C11orf96, C7, CALM2, CAPN2, CAVIN3, CBX6, CCL2, CCPG1, CD248, CDC42BPA, CDKN1A, CFDP1, CHMP3, CLDND1, CMTM3, COL14A1, COL5A1, COMT, CORO1C, CREB3L2, CRTAP, CSRP1, CTNNA1, CYP20A1, CZIB, DAPK3, DCTN6, DGUOK, DNAJA1, DUSP14, DYNLT1, EDNRB, EI24, EIF3F, EIF4H, EMC7, ENTPD1, ERGIC2, EWSR1, FBLN1, FHL2, FKBP7, FN1, FOXS1, FXYD6, GJA4, GNAI1, GNL1, GPC3, GTF2F1, H2AJ, HES1, HMG20B, HNRNPAB, HNRNPM, HPF1, HSD17B12, ID1, IFITM1, IGFBP4, IMPDH2, ISCU, ITGB1, JOSD2, KDELR1, KLF4, LAMB1, LBH, LIMS1, LMO4, LRRFIP2, LUC7L3, MAFF, MAP3K7CL, MAT2A, MED21, MFGE8, MIF, MMP24OS, MRFAP1, MT1E, MYH9, MYLK, NCOA7, NDUFB10, NEXN, NIPSNAP2, NOC2L, NSA2, NUCKS1, OLFML2B, OSTC, PALLD, PCM1, PDCL3, PDLIM1, PFDN1, PHIP, PITPNB, PLIN3, PLXDC1, POLR2J3, PPP1CB, PPP2R1A, PRR16, PSMC6, PTMA, PTTG1IP, RAB18, RABAC1, RASD1, RBM17, RBMS3, RCN2, RERG, RHOBTB3, RNF152, RPL10A, RPL34, RRAS, RSU1, RTL8C, SAP18, SCPEP1, SEC62, SERPINB6, SETD5, SH3BGRL, SKIL, SLC38A2, SMARCA5, SMTN, SNX17, SPAG7, SPOP, SRRM2, SRSF6, STING1, STRAP, SVBP, SYPL1, TAGLN2, TCEAL1, TERF2IP, THBS2, TIMP3, TM9SF2, TMEM43, TMEM98, TNRC6B, TPD52L2, TRA2B, TSG101, TUBB4B, UBB, UBE2Q2, VAMP3, VDAC3, WBP11, WFDC1, YBX1, YWHAG, ZBED11, ZC3H13, ZFYVE21, ZNF703
Column: 12964_2025_2369_MOESM1_ESM.docx-5-AAED1

Genes (186): ACTG1, ADAMTS1, ADH5, AIDA, ALKBH7, ANTXR1, AP2M1, ARF5, ARHGDIA, ARL2, ARLN, ARPC2, ATAD1, ATP6V1E1, BAD, BCL7B, BNIP3L, BTF3, C12orf57, C1orf54, CALU, CAPNS1, CCDC102B, CCN1, CCND1, CCSER2, CD36, CDC42EP1, CDKN1B, CFL1, CHMP4B, CLEC11A, CNBP, COL18A1, COL5A2, COPB2, COX4I2, CREBRF, CRYAB, CSRP2, CTSF, DARS1, DDAH2, DHPS, DNAJB4, DUT, DYNLT3, EEF1A1, EID1, EIF3G, EIF5A, EMILIN1, EPAS1, ERH, F2R, FAM204A, FBN1, FHL3, FKBP8, FNDC3B, FRG1, FYTTD1, GBP2, GJC1, GNB1, GOLGB1, GPX3, GUCY1A2, H3-3B, HES4, HMGB1, HNRNPD, HNRNPR, HSPA2, ID3, IFITM2, IGFBP5, INAFM1, ISG15, ITGB1BP1, JUN, KDELR2, KLF9, LAMB2, LDHB, LMOD1, LSM1, LUM, MAGED2, MAP4, MAX, MED4, MICOS10, MOK, MRPL32, MT1M, MVP, MYL12A, MYO1B, NCOR1, NDUFS1, NECTIN2, NFASC, NID1, NOTCH3, NSD3, NSMCE1, NUDT4, OLFML3, OXR1, PAM, PCMTD1, PDE1A, PDLIM2, PFDN4, PHLDA1, PKIG, PLK2, PMEPA1, POSTN, PPP1CC, PPP2R2A, PRKRA, PRSS23, PSMD8, PTMS, RAB1A, RAC1, RASL12, RBM25, RBMX, RCN3, REV3L, RHOC, RNH1, RPL13, RPL6, RRBP1, RTF1, RTL8A, SAR1A, SDC2, SEC63, SEPTIN4, SERPINE1, SF3B1, SH3GLB1, SKP1, SLC39A1, SLC75A1, SMARCB1, SNAI2, SOCS3, SPARC, SPRY1, SRSF1, SSB, STUB1, SVIL, SYTL2, TAX1BP3, TCEAL3, TCIM, TFPI, THOC2, TINAGL1, TMA16, TMEM204, TMEM45A, TMF1, TNS1, TPM1, TRAPPC1, TSPAN3, TUBB6, UBE2D2, UBE3A, USO1, VAPA, VGLL4, WBP4, YBX3, YWHAH, ZEB1, ZMAT3, ZRANB2
Column: 12964_2025_2369_MOESM1_ESM.docx-5-AAMDC

Genes (183): ACTG2, ADAMTS4, ADIRF, AIP, ANAPC13, ANXA11, AP3S1, ARFGAP3, ARHGDIB, ARL2BP, ARPC5, ATF3, ATP6V1G1, BAG1, BBLN, BCL7C, BRD2, BTG2, C14orf119, C1QBP, CAMK1, CAPZB, CCDC107, CCND2, CCT7, CD59, CDC42EP4, CDS2, CFL2, CHMP5, CLIC1, CNN1, COL1A1, COL6A1, COPS2, COX7A1, CRIM1, CRYZL1, CTBP2, CTSK, CYSTM1, DBNL, DDR2, DHX29, DNAJC15, DYNC1H1, EBF1, EEF2, EIF1AX, EIF3L, EIF5AL1, EMP1, EPB41L2, ERLEC1, F3, FAM241A, FBXL5, FILIP1, FKBP9, FNTA, FRZB, GABARAPL2, GCC2, GLG1, GNB2, GOLIM4, GRK5, GUCY1A1, HARS1, HEXIM1, HMGN3, HNRNPDL, HOOK3, HSPA5, IDH3G, IFITM3, IGFBP6, INPP4B, ISYNA1, ITM2B, JUNB, KHDRBS1, KLHDC2, LAMC1, LEPROT, LOXL2, LSM14A, LURAP1L, MAGEH1, MAP7D1, MBNL1, MEF2C, MIMS2, MORF4L1, MRPL33, MT1X, MXRA8, MYL12B, MYO1C, NDN, NDUFS5, NFE2L1, NIBAN1, NKTR, NR2F2, NSRP1, NUTF2, OPTN, P4HA2, PARK7, PCNP, PDGFA, PDLIM3, PFDN5, PHLDA2, PLA2G5, PLN, PMP22, PPDPF, PPP1R12A, PPP2R5E, PRMT1, PSIP1, PSMD9, PTN, PXDN, RAB2A, RAD23A, RASSF1, RBM3, RBP1, RCSD1, REXO2, RNASEH2C, RNPEP, RPL13A, RPL7, RSF1, RTF2, SDF2, SELENBP1, SEPTIN7, SERPINE2, SF3B2, SH3KBP1, SLC12A2, SLC39A6, SLC71A1, SMARCD3, SOD3, SPARCL1, SPSB3, SRSF10, SSRP1, STX12, SYF2, SZRD1, TBC1D1, TCEAL4, TCEAL9, TGFB1, THRAP3, TIPARP, TMED3, TMEM230, TMEM47, TMOD3, TNS2, TPM2, TRIP6, TSPAN4, TUSC3, UBE2E1, UBXN1, USP11, VASN, VIM, WSB1, YIF1A, YWHAQ, ZEB2, ZNF148, ZYX
Column: 12964_2025_2369_MOESM1_ESM.docx-5-AAMP

Genes (177): ACTN1, ADAMTS9, AEBP1, AK1, ANGPT1, ANXA5, AOPEP, APEX1, ARGLU1, ARHGEF17, ARL3, ASAH1, ATF4, ATRAID, BAX, BCLAF1, BRD4, BTG3, C1QTNF1, CAMK2N1, CCND3, CCT8, CD63, CDC5L, CEBPD, CHD1, CHURC1, CLIC4, CNN2, COL1A2, COL6A2, COPS4, CPE, CRIP1, CSDE1, CUEDC2, CYTH2, DCN, DDX17, DKK3, DMAC1, DNAJC3, DYNC1I2, ECE1, EFEMP2, EIF1B, EIF4A1, ELAVL1, EMP2, ESAM, FAAP20, FAM133B, FBXO32, FILIP1L, FLNA, FOS, FSTL1, GADD45A, GDI1, GLIPR2, GOLT1B, GSN, GUCY1B1, HCFC1R1, HEYL, HMOX2, HNRNPH1, HOXB2, HSPB1, IER2, IFRD1, IGFBP7, INTS6, ITFG1, ITM2C, KANK2, KGD4, KIAA0040, KLHDC8B, LAMP1, LGALS1, LPP, LTBP1, LY6E, MANBAL, MAP7D3, MBNL2, MKRN1, MORF4L2, MT2A, MYADM, MYL6, N4BP2L2, NBDY, NDRG2, NEMF, NFIA, NICOL1, NMD3, NR4A1, NT5C3B, OGA, OSBPL1A, PACSIN2, PARVA, PCOLCE, PDGFRB, PDLIM5, PFN2, PHLDA3, PLAC9, PLOD1, PNISR, PPFIBP1, PPP1R12B, PRMT2, PRXL2A, PSMG2, PTP4A3, PYURF, RAB31, RACK1, RAD50, RB1CC1, RBM39, RBPMS, RDX, RGS16, RND3, RNPS1, RO60, RPL15, RPL7A, RSL1D1, RTN4, RTRAF, SBDS, SDF4, SELENOM, SELENOS, SEPTIN9, SERPING1, SF3B6, SHISA5, SLC25A3, SLC39A7, SLC66A3, SMARCE1, SON, SPCS2, SPTBN1, SRSF11, ST6GALNAC6, STX8, SYNCRIP, TACC1, TBCB, TCEAL8, TGFB1I1, THY1, TJP1, TMED4, TMEM50A, TMSB4X, TOB1, TPM4, TSPYL1, TWSG1, UBE2E2, UBXN4, USP16, VASP, VMA22, WDR1, YIPF2, YWHAZ, ZNF22
Column: 12964_2025_2369_MOESM1_ESM.docx-5-ABI2

Genes (185): ACTN4, ADD1, AK3, ANGPT2, ANXA6, APOLD1, ARHGAP1, ARID4B, ARL5A, ASAP1, ATG101, ATRX, BBX, BDP1, BRK1, C1R, C5orf15, CALCOCO2, CAMLG, CAV1, CCDC3, CCNDBP1, CCZ1, CD81, CDH6, CETN2, CHD4, CIAO1, CLMN, CNN3, COL3A1, COL6A3, COPS6, CPM, CRIP2, CSNK1A1, CTDSP2, CYB5R3, DAAM1, DCTD, DDX5, DEPP1, DLC1, DPYSL2, DYNC1LI2, ECM1, EFHD1, EIF2A, EIF4A2, ELOB, EMC10, ENAH, EPC1, ESD, FABP4, FAM13C, FAM3C, FERMT2, FKBP10, FLOT1, FOSB, FSTL3, GADD45B, GEM, GLRX3, GNB4, GORASP2, GSTM3, GUK1, HDAC2, HIF1A, HNRNPA0, HNRNPH2, HSPB2, IFI16, IFT43, IKBIP, IP6K2, IRAG1, ITGA1, JADE1, KCNE4, KIF5B, KLHL23, LAPTM4A, LGALS3BP, LIX1L, LRP1, LTBP4, LYRM4, MAP1B, MAPRE1, MCAM, METAP2, MGP, MLF2, MPG, MTCH1, MYC, MYL6B, NAP1L1, NDUFA13, NENF, NFIB, NME3, NRBP1, NTAN1, NXT1, OSBPL8, PAFAH1B1, PBXIP1, PCSK7, PDHB, PDLIM7, PGAM1, PHPT1, PIP4P2, PLAT, PLPP1, PNN, PPIC, PPP1R14A, PRAF2, PROCR, PSMB5, PTEN, PTPN12, QSOX1, RAB34, RALY, RBBP6, RBM6, RBX1, RECQL, RGS5, RNF10, ROCK1, RPL21, RPS27L, RSL24D1, RWDD1, SCAF11, SDHD, SELENOW, SEMA5A, SERPINH1, SFPQ, SHOC2, SLC25A4, SLCO3A1, SMC6, SNRNP27, SORBS3, SPECC1, SPTSSA, SRSF3, STAT3, SUCLA2, SYNE1, TADA3, TBX2, TGFB3, TIMMDC1, TLE1, TLE5, TMEM109, TMEM263, TNFRSF12A, TOB2, TPPP3, TRIR, TSC22D1, TSPYL2, TXNDC15, UBE2E3, UBXN6, USP22, VCAN, VKORC1, WDR13, XRCC5, YIPF4, ZBTB16, ZFHX3, ZNF428
Column: 12964_2025_2369_MOESM1_ESM.docx-5-AC013461_1

Genes (184): ACTR10, ADD3, AFF4, AKAP12, ANGPTL4, ANXA7, APP, ARHGAP10, ARID5A, ARMCX1, ASH1L, ATP2B4, AXL, BCAM, BEX4, BSDC1, C11orf58, C1S, C5orf24, CALD1, CAMTA1, CAV2, CCDC80, CCN2, CCNI, CD151, CD9, CDC50A, CDIPT, CFAP36, CHD9, CLTB, CNOT4, COL4A1, COLEC11, COPS8, COPS9, COXFA4L2, CPNE1, CRISPLD2, CSNK1E, CYBRD1, DAAM2, DCTN2, DEGS1, DLGAP4, DST, DYNLL1, ECM2, EGR1, EIF2AK2, EIF4E, EMC2, ENG, EPS8, ESF1, FAM114A1, FAM162B, FEZ1, FKBP1A, FLYWCH2, FOXO3, FUS, GADD45GIP1, GGT5, GNG11, GPATCH8, GSTP1, GYG1, HDDC2, HIGD1A, HNRNPA1, HNRNPH3, HP1BP3, HSPB6, IFI27L2, IFT57, IL6ST, IQGAP1, ITGA7, JAG1, KCNJ8, KLC1, KTN1, LARP7, LHFPL6, LMCD1, LRP10, LTBR, MACF1, MAP1LC3A, MAPRE2, MEAF6, METTL9, MGST3, MICOS13, MINDY2, MMP11, MPHOSPH8, MSN, MTHFD2, MYL9, NBEAL1, NES, NFIC, NME4, NOP53, NREP, NTN4, OAT, OSBPL9, PAG1, PCBP2, PCYOX1, PDIA3, PEA15, PGF, PICALM, PLEKHA4, PLS3, PNRC1, PPIG, PPP1R15A, PRELP, PROS1, PSMC1, PTGIR, PTPRA, RAB11B, RAB5A, RAP1B, RBBP7, RBM7, RCAN2, REEP3, RHOA, RNF11, ROCK2, RPL26, RPS4X, RSRC2, S100A6, SCARB2, SEC23A, SEPTIN10, SERINC1, SERTAD1, SGCB, SKA2, SLC25A6, SLU7, SMIM3, SNRNP70, SOX4, SPART, SREK1, SRSF4, STEAP4, SUGT1, SYNE2, TAF7, TCF25, TGFBI, TIMP1, TLN1, TMEM14C, TMEM59, TNFRSF1A, TOP1, TPR, TSC22D4, TTC3, UACA, UBE2I, UGCG, UTRN, VCL, VMP1, WDR45, XRCC6, YIPF5, ZBTB20, ZFP36, ZNF580
Column: 12964_2025_2369_MOESM1_ESM.docx-5-ACADVL

Genes (96): ADAMTS2, AKAP12, ANXA11, ARL6IP4, ATF3, BCL7C, C5orf15, CAVIN1, CCL3L3, CD36, CDH13, CHMP1A, CLEC11A, COL1A1, COL5A3, COMMD7, CST3, CTHRC1, CXCL12, DAG1, DDAH1, DNAJC1, EGFL7, EMC10, ERRFI1, FABP4, FBN1, FHL2, FLOT1, GADD45A, GGT5, GNG12, GOLM2, GRAMD2B, HDAC7, HIC1, HSF1, HTRA2, IGFBP2, IL1R1, IRF1, KCNE4, KIF5B, KRAS, LIMS2, LRP1, MAF1, MAP4K5, MGLL, MIMS2, MMP23B, MRPS34, MXRA7, NCBP3, NDUFAF8, NHERF2, NME2, NT5C, OLFML3, PAK2, PCSK7, PGLS, PICALM, PLAGL1, PLOD3, PPP1R14A, PRELID1, PSMD3, RAB32, RCN1, RGS16, RNF115, RRAS, S100A16, SDF4, SLC12A4, SLC35B2, SMYD2, SOCS1, SPTAN1, SSPN, STK25, SYNPO, TGFBI, TIMP3, TMED9, TMEM204, TNFRSF1A, TP53I3, TRIM44, TUBB6, UBE2E3, USF2, VGLL4, YIPF6, ZNF524
Column: 12964_2025_2369_MOESM1_ESM.docx-6-ABHD14B

Genes (98): ADAP2, AKIRIN2, APLP2, ARMC10, ATIC, BEST1, CACUL1, CBY1, CCL4L2, CD44, CDIPT, CHMP4B, CLTA, COL1A2, COL6A1, COTL1, CTBP2, CTSB, CXCL3, DAP, DDR2, DUSP1, EGLN2, EMC8, ESAM, FAM114A1, FBH1, FHL3, FLYWCH2, GADD45G, GLG1, GNPTG, GRINA, HDGF, HMG20B, HSPA6, HYAL2, IGFBP3, IL34, ISLR, KCNJ8, KLF2, LAMB1, LIX1L, LRRC8A, MAP1LC3A, MAP7D1, MEST, MIA3, MMP24OS, MTCH1, MXRA8, NCK2, NME4, NTMT1, OPTN, PALLD, PDIA3, PGRMC2, PIM3, PLAU, PLSCR4, PPP2CA, PRELP, PRXL2A, PSMG1, PTTG1IP, RAB5B, RCN2, REX1BD, RHOB, RNF126, RRBP1, S1PR3, SEPTIN11, SH3BGRL3, SLC16A3, SLC35F5, SMARCA4, SNAI2, SOCS3, SPTBN1, SSU72, STX12, SYTL2, TGFBR2, TINAGL1, TMEM106C, TMEM248, TNFRSF21, TPGS1, TRIM56, TUG1, UBE2F, VASP, VIM, YPEL2, ZNF580
Column: 12964_2025_2369_MOESM1_ESM.docx-6-ACADVL

Genes (98): AEBP1, AKT1S1, APP, ARMCX2, ATP5F1D, BGN, C1orf122, CALCOCO1, CCDC50, CCND1, CD47, CEBPB, CHN1, CLTB, COL3A1, COL6A2, CPQ, CTBS, CTSD, CYB5R3, DAPK3, DDX42, DUSP23, EGR1, EMILIN1, ETHE1, FBXW2, FILIP1L, FN1, GADD45GIP1, GLMP, GOPC, GSN, HDLBP, HMGN1, HSPB1, HYI, IGFBP4, IL6ST, ITGA1, KCNS3, KLF4, LAMC1, LMCD1, LTBP4, MAP1LC3B, MAPK3, METTL9, MICU2, MOCS1, MTDH, MYDGF, NDN, NECTIN2, NPDC1, NTPCR, P2RX4, PAM, PDLIM1, PHF1, PINK1, PLAUR, PNPLA2, PPP2CB, PRKAR2A, PTGIR, RAC1, RCN3, RHOBTB3, RNF130, RTN4, SASH1, SEPTIN8, SHARPIN, SIRAL2, SLC25A1, SLC39A13, SMARCB1, SNF8, SORBS3, SRM, ST3GAL4, SUDS3, TCEA2, TENT5A, THBS1, TM7SF3, TMEM115, TMEM263, TNIP2, TPM1, TRIOBP, TUSC3, UBE2Q2, VAT1, VOPP1, YWHAH, ZNF703
Column: 12964_2025_2369_MOESM1_ESM.docx-6-ACOT9

Genes (97): ALKBH7, ARHGAP18, ARPC4, BACE2, BOD1, C1orf198, CAPN2, CCDC80, CCNI, CD81, CDC50A, CEBPD, CHPF, CMTM3, COL4A1, COL6A3, CREB5, CTDNEP1, CTSF, CYBA, DBN1, DHRSX, EDIL3, EHD1, ENG, EVA1B, FAM120AOS, FAM89B, FDX1, FKBP10, FSTL1, GALK1, GLRX5, GPC1, GTF2E2, HEBP1, HMOX2, HSPBP1, ICAM1, IGFBP5, INAFM1, ITM2C, KDELR2, KLF7, LAMP1, LMNA, LUM, MAP2K1, MARCKS, MFGE8, MIF4GD, MPG, MTPN, MYH10, NES, NPM3, OAF, P4HA1, PAMR1, PDLIM2, PHF14, PITHD1, PLEC, POLE4, PRPSAP1, PTMS, PTPA, QPRT, RAF1, RFK, RING1, RNF145, RUNX1, SCAND1, SERPINE1, SHC1, SLC25A33, SLC39A3, SMC6, SPG21, SRP68, ST6GALNAC6, SULF1, TEAD2, THBS2, TLE5, TM9SF3, TMEM160, TNRC6A, TPM4, TRPT1, TXNDC15, UBE2S, VCAM1, VPS37A, ZFAND3, ZPR1
Column: 12964_2025_2369_MOESM1_ESM.docx-6-ACSL3

Genes (98): AGPAT2, ANGPTL2, ARHGEF2, ARPC5L, BAG1, BRI3, C1S, CAPNS1, CCDC85B, CD151, CDC42BPA, CERCAM, CHST2, CIMAP1B, CNN2, COL4A2, COL8A1, CREG1, CTDSP1, CTSK, CYGB, DCBLD1, DKK3, EEF1G, EHD2, ENOPH1, F2R, FAP, FERMT2, FKBP8, FSTL3, GALNT11, GNAI2, GPC3, GUCY1A2, HECTD1, HNRNPA0, HSPG2, ICMT, IGFBP6, INF2, ITPRIPL2, KDELR3, KLHDC2, LASP1, LOXL1, LURAP1L, MAP2K3, MARCKSL1, MKRN1, MPST, MTRF1L, MYO1C, NFKBIL1, NR2F1, P4HB, PARVA, PEA15, PHLDA1, PKN1, PLEKHO1, POSTN, PRRC1, PTOV1, QSOX1, RALY, RETREG2, RFTN1, RND3, RNF146, S100A10, SCO2, SERPINE2, SHISA5, SLC25A37, SLC44A1, SLC66A3, SLC75A1, SMIM10L1, SNX17, SPON2, SRPX, STARD3NL, SURF1, TFG, THY1, TMBIM1, TMEM165, TMEM98, TNS3, TPST1, TSEN34, UBA1, UBL3, VCAN, VPS51, ZMAT3, ZYX
Column: 12964_2025_2369_MOESM1_ESM.docx-6-ACTG2

Genes (96): AGTR1, ANGPTL4, ARIH2, ASAP1, BAG3, C11orf96, CAPRIN1, CCDC91, CCN1, CD248, CDC42EP1, CERS2, CITED2, COL12A1, COL5A1, COLEC11, CRTC3, CTDSP2, CTSO, DCBLD2, DLC1, EFEMP1, EIF3F, EPB41L1, F3, FAM162B, FAM241A, FBLN1, FEZ1, FKBP9, FUCA2, GNB1, GPX8, GUK1, HES1, HNRNPAB, HTATIP2, IER5, IGFBP7, ING1, JMJD8, KDSR, KLHDC3, LEAP2, LOXL2, LY6E, MAP4, MCL1, MGAT1, MMP11, MPZL1, MVB12A, MYOF, NFYB, NR2F2, NSD3, OGFR, P4HTM, PARVB, PFN1, PHLDA2, PLA2G12A, PLOD1, PPARG, PRAF2, PRRX1, PTP4A1, RAB1B, RAMP1, RGCC, RNF10, RNPEP, S100A11, SCYL1, SERPINF1, SIGMAR1, SLC25A39, SLC52A2, SLC9D1, SMOC2, SNX5, SPP1, SRSF9, STAT1, SYDE1, TGFB1, TIMP1, TMEM183A, TNC, TOP1, TRAF4, TSPAN3, UBALD1, URM1, VCL, ZNF428
Column: 12964_2025_2369_MOESM1_ESM.docx-6-ACTN1

Genes (97): AHCY, ANTKMT, ANTXR2, ARL2BP, ASPH, BCAR1, C12orf75, CASC3, CCL2, CCN2, CD276, CDH11, CHIC2, CKAP4, COL18A1, COL5A2, COLGALT1, CSRP1, CUX1, CYTH3, DCTD, DNAJA4, EFEMP2, ELAVL1, EPHA3, FAAP20, FBLN2, FHL1, FLNA, FXYD6, GAS6, GNB2, GRAMD1A, GYPC, HGSNAT, HOPX, HTRA1, IFNGR2, IL13RA1, INHBA, JTB, KHDRBS1, KMT2A, LGALS3, LPL, MACF1, MAP4K4, MED15, MGAT2, MMP2, MRPL41, MXD4, NBL1, NGRN, NHERF1, NICOL1, NSMCE4A, OLFML2B, PABPC4, PCOLCE, PEDS1, PFN2, PHLDA3, PLAC9, PLOD2, PPIC, PREB, PRSS23, PTPN12, RAB31, RBCK1, RGL2, RNF11, RPL13, S100A13, SDC2, SERPINH1, SLBP, SLC30A5, SMPD1, SNX9, SPSB1, SSBP4, STEAP4, SYNGR1, TGFB1I1, TIMP2, TMED3, TNFRSF12A, TP53I13, TRIB2, TSPAN4, UBE2E2, UROS, VCP, WIPI2, ZNF511
Column: 12964_2025_2369_MOESM1_ESM.docx-6-ACTR1B

Genes (18): BGN, CCNI, CDC50A, COL18A1, COL6A3, DLC1, FAM162B, FHL3, GADD45A, IGFBP4, LMNA, MARCKSL1, OLFML2B, PHLDA3, RALY, SERPINE2, STEAP4, ZNF703
Column: 12964_2025_2369_MOESM1_ESM.docx-7-ACADVL

Genes (16): C11orf96, CD151, COL1A1, COLEC11, EGR1, FILIP1L, GADD45GIP1, IL6ST, LOXL2, MIMS2, OLFML3, POSTN, RCN2, SERPINH1, TGFB1, TMEM98
Column: 12964_2025_2369_MOESM1_ESM.docx-7-ACTG2

Genes (17): C1S, CD248, COL1A2, CPQ, EHD2, FBLN1, FKBP10, GGT5, KCNJ8, LTBP4, MFGE8, PALLD, PPP2CB, RHOB, SMOC2, THBS1, TNFRSF1A
Column: 12964_2025_2369_MOESM1_ESM.docx-7-ANGPTL4

Genes (17): CD36, COL4A1, CTHRC1, EMILIN1, FERMT2, FLNA, GNG12, KLF4, LURAP1L, NICOL1, PDLIM2, PRAF2, RND3, SLC75A1, SNAI2, THY1, TPM4
Column: 12964_2025_2369_MOESM1_ESM.docx-7-ARL2BP

Genes (17): CAPN2, CD81, COL4A2, CTSK, ENG, FEZ1, FLYWCH2, GPC3, LAMB1, LY6E, MMP11, PEA15, PRELP, RNF11, SOCS3, TMED3, UBE2Q2
Column: 12964_2025_2369_MOESM1_ESM.docx-7-ASAP1

Genes (17): CCDC80, CEBPD, COL5A1, DCTD, F3, FHL1, FSTL3, HES1, LAMC1, MAF1, NBL1, PHLDA1, PTGIR, RTN4, SORBS3, TMEM165, VCAN
Column: 12964_2025_2369_MOESM1_ESM.docx-7-ATF3

Genes (17): CCL2, CMTM3, COL5A2, DKK3, FABP4, FHL2, FXYD6, HSPB1, LASP1, MAP2K1, NES, PHLDA2, PTMS, SERPINE1, SPON2, TMEM263, ZNF580
Column: 12964_2025_2369_MOESM1_ESM.docx-7-BCL7C

Paper: PMC12376455
